Gene lists read by software from the paper's tables and supplementary files (Rummagene). Names were converted to human gene symbols, whatever the organism studied; row order is not kept.

Genes (78): C1orf53, ABCC1, TLR8, RNF128, MYO1E, SIX3, PPARGC1A, PBX3, PDE8B, KLHL32, VWC2, TUB, MSX2, CASKIN1, NOX4, BIRC3, ASCL1, MEIS1, NR2E1, FCGR2B, SLC24A3, NTRK3, SLCO1A2, FAM20A, ZNF704, CNTN1, SIX1, DCBLD2, FOXG1, GDF11, CAMK4, UCK1, NMNAT2, ARX, SYT14, SOBP, LNP1, KLF15, CNTN3, NAALAD2, GRIA4, PARPBP, CALN1, LNX1, CAMK1D, ASB5, ADCY8, CNKSR3, MCF2, ZNF536, RUNX1T1, DPP6, KCNA5, AMER2, FNDC5, TXNRD1, IRX2, KCNIP4, MAPT, MAP1A, TAFA1, KBTBD11, DRP2, MN1, TAFA5, IRX5, CACNA1A, FAM184B, NIBAN1, TNR, N4BP2L1, GFOD1, P4HA2, ZC3H11D, TSC22D1, ZNF423, ANKRD33B, PAX3
Column: pone.0242521.s002.xlsx-Infratentorial_vs_Supratentori-Supplemental_Table_1
Caption: genes were differentially expressed, with only 97 being significantly upregulated and 26 significantly downregulated (**S1 Table**)  List of genes differentially expressed between BRAF fusion-positive infratentorial vs. supratentorial tumors with accompanying statistical data.(XLSX)  Click here for additional data file

Paper: PMC7673500
